Paper: PMC6107865
Gene lists read by software from the paper's tables and supplementary files (Rummagene). Names were converted to human gene symbols, whatever the organism studied; row order is not kept.

Column: oc8b00112_si_004.xlsx-Additional_Detections-Unnamed_6
Caption: oc8b00112_si_004.xlsx
Genes (11): GPX1 SELENOV SELENOT TXNRD1 SELENOK GPX4 GPX2 TXNRD2 SEPHS2 SELENOM SELENON

Column: oc8b00112_si_003.xlsx-Sheet1-Unnamed_7
Caption: oc8b00112_si_003.xlsx
Genes (7): TXNRD1 TXNRD2 SELENOH GPX2 SELENOM GPX1 GPX4
